Paper: PMC8261231
Gene lists read by software from the paper's tables and supplementary files (Rummagene). Names were converted to human gene symbols, whatever the organism studied; row order is not kept.

Column: fimmu-12-667841.nxml--Parameter
Caption: markers specific for PE, GH or both and the collected data were given in **Table 2**  Screening for PE/GH markersPE vs GH*PAPP-APIGF*activinAIGFBP-1IGFBP-3VEGFRsCD40LEGFeotaxinFGF-2*FLT-3LfractalkineG-CSFGROαIFNα2IFNγIL-1αIL-1βIL-1RAIL-2IL-3IL-4IL-5IL-6IL-7IL-8IL-9IL-10
Genes (16): IL9 IL2 PIGF IL6 IL4 IGFBP1 IL3 FGF2 CX3CL1 IL10 IL7 KDR EGF IL5 CCL11 IGFBP3
